Gene lists read by software from the paper's tables and supplementary files (Rummagene). Names were converted to human gene symbols, whatever the organism studied; row order is not kept.

Genes (29): IDH2, EZH2, JAK2, BRAF, MPL, NRAS, PHF6, RUNX1, CEBPA, SRSF2, ETV6, CTCF, U2AF1, DNMT3A, ATRX, BCOR, STAG2, GATA2, ZRSR2, CBL, CALR, CUX1, SETBP1, KIT, SF3B1, FLT3, KRAS, ASXL1, TET2
Column: v319.xml-Table_1-Gene

Paper: PMC11232927
